Paper: PMC8205634
Source: Rummagene, which extracts columns of genes from supplementary tables. Genes are given as human symbols even where the study used another organism, and not in the table's order.

Column: izaa316_suppl_supplementary_material.docx-0-Antibody_name
Caption: medium, and washed by centrifugation. Three million cells per sample were stained with antibodies (**Table S1**)  Click here for additional data file
Genes (17): IL3RA, CLEC4C, NCAM1, IL13, KLRD1, KLRB1, CD28, CD34, CD19, HLA-DRB1, SLAMF1, PTGDR2, IL7R, CD4, CD14, KIT, PTPRC
